Gene lists read by software from the paper's tables and supplementary files (Rummagene). Names were converted to human gene symbols, whatever the organism studied; row order is not kept.

Genes (23): ASXL1, ATRX, BCOR, BCORL1, CALR, CBLC, CSF3R, DNMT3A, EZH2, IDH1, JAK2, NPM1, NRAS, PTEN, PTPN11, RUNX1, SETBP1, SF3B1, SRSF2, STAG2, TET2, U2AF1, ZRSR2
Column: leu2017271a.nxml--Gene
Caption: (31%) had two mutations and 7 (15%) had three mutations. Overall, 45 unique mutations (**Table 1**)  List of detected mutationsDNMT3AASXL1TET2JAK2U2AF1EZH2RUNX1STAG2PTENBCORL1ZRSR2BCORSF3B1CALRIDH1CBLCSRSF2NRASSETBP1PTPN11NPM1CSF3RATRX

Paper: PMC5770590
